Source: Rummagene, which extracts columns of genes from supplementary tables. Genes are given as human symbols even where the study used another organism, and not in the table's order.

Genes (5): ANPEP, ITGA2B, CD52, THY1, CD14
Column: 1756-8722-1-19.nxml--Cell_Surface_Markers
Caption: As shown on Table **1**  Effects of alemtuzumab on lineage differentiation during ex vivo expansion of CB stem cellsCD52CD90CD14Glycophorin-ACD13CD41

Paper: PMC2582233
